Gene lists read by software from the paper's tables and supplementary files (Rummagene). Names were converted to human gene symbols, whatever the organism studied; row order is not kept.

Genes (6): EHMT2, EZH2, NSD1, SETDB1, SETMAR, SUV39H1
Column: v1.xml-Table_1-SET_domain-containing_protein

Genes (11): ACIN1, CDYL, DNMT1, EHMT2, GATA4, NUMB, PCNA, RORA, STAT3, TP53, WIZ
Column: v1.xml-Table_1-Substrate

Genes (9): E2F1, FOXO3, KAT2B, RB1, SIRT1, STAT3, TAF10, TP53, YAP1
Column: v1.xml-Table_2-Substrate

Paper: PMC3941473
